Paper: PMC8492784 (part 2 of 2)
Gene lists read by software from the paper's tables and supplementary files (Rummagene). Names were converted to human gene symbols, whatever the organism studied; row order is not kept.

Column: 41419_2021_4209_MOESM3_ESM.xlsx-Diff_Data_VIvs_V_Down-Unnamed_11
Caption: Microarray analysis was performed using Phalanx Human OneArray® service (data available in supplemental table **2**)  Supplemental table 2
Genes (1543): AACS AAGAB AAK1 AARS1 ABCA3 ABCB1 ABCC1 ABCD3 ABCE1 ABCF2 ABHD10 ABHD2 ACBD3 ACLY ACRBP ACSL1 ACSL3 ACSL4 ACSM2B ACSM3 ACSS2 ACTG1 ACTN4 ACTR1B ACTR6 ACVR1 ADAM10 ADAM9 ADAMTS14 ADAMTS3 ADNP ADPGK ADPRH ADSS2 ADTRP AFG1L AGBL5 AGL AGPAT5 AHCYL1 AHI1 AHNAK AIFM1 AIG1 AIMP1 AJUBA AK2 AKAP11 AKAP19 AKR1C1 AKR1C3 AKT1 ALDH1A1 ALDH1A2 ALDH1L2 ALDH2 ALDH6A1 ALDH9A1 ALDOC ALG3 ALKBH8 AMD1 AMFR AMIGO2 AMOTL1 ANAPC7 ANK3 ANKRD16 ANKRD27 ANKRD28 ANKRD37 ANKRD55 ANKS6 ANTXR2 ANXA1 AP1AR AP1G1 AP1S1 AP1S2 AP2B1 AP5B1 APBA2 APEH APOL1 ARAP3 ARCN1 AREG ARF3 ARG2 ARHGAP22 ARHGAP25 ARHGAP5 ARHGAP6 ARHGEF1 ARHGEF2 ARHGEF6 ARL1 ARL13B ARL4A ASAP2 ASAP3 ASB13 ASMTL ASNS ASPH ASPNAT ASS1 ATAD1 ATF2 ATF3 ATF5 ATF6 ATG2B ATIC ATL3 ATM ATP2A2 ATP2A3 ATP6AP1 ATP6V0A2 ATP6V0E1 ATP6V1B2 ATR AVL9 B3GALT6 B3GAT3 B3GNT2 B3GNT5 B4GALT2 B4GALT4 B4GAT1 B9D1 BACH2 BBC3 BBS1 BBS12 BBX BCAS1 BCAT1 BCAT2 BCKDHA BCKDHB BCL2L1 BCL2L13 BCL6 BHLHE40 BLMH BLTP2 BLTP3B BOD1 BOP1 BPNT1 BPNT2 BRI3BP BRWD1 BST2 BTN2A1 BTN3A1 C11orf24 C19orf18 C1orf226 C2CD2 C3AR1 C4orf46 C8orf33 CA12 CA13 CAB39L CACNA1I CALB1 CALM1 CALR CALU CAMKK1 CAMSAP2 CAP1 CAPG CAPRIN1 CARD11 CARD14 CARD9 CARS1 CASP10 CASP8 CASP9 CASS4 CAVIN1 CAVIN2 CBFB CBL CBS CCAR2 CCDC112 CCDC148 CCDC25 CCDC71L CCDC85B CCDC86 CCDC88A CCNB1IP1 CCND1 CCND2 CCNY CCSER2 CCT6A CD164 CD24 CD33 CD37 CD3D CD52 CD53 CD6 CD69 CD80 CD84 CDC14B CDC25B CDC42BPA CDC50A CDH23 CEBPG CELF2 CEP164 CEP295NL CEP55 CEP70 CEP83 CERCAM CERK CERS6 CERT1 CES5A CFAP161 CFAP251 CFAP36 CFAP69 CFAP95 CFAP97 CFH CFLAR CHAC1 CHCHD6 CHD1 CHD2 CHD4 CHRNA5 CIB4 CILK1 CIPC CISH CITED1 CIZ1 CLCN6 CLDN11 CLDN12 CLEC11A CLINT1 CLIP1 CLOCK CLPB CLPTM1L CLSTN1 CLUH CMBL CMPK1 CMTM3 CNKSR3 CNN2 CNOT1 CNOT6L CNST CNTRL COG3 COG5 COG8 COL15A1 COL1A2 COL28A1 COL6A3 COL6A5 COLGALT2 COMT COPA COPG2 COPS2 COQ3 COQ8B CORO1A COTL1 CPD CPED1 CPNE1 CPNE3 CPPED1 CPZ CRCP CREB3L1 CRELD2 CROT CRYBA4 CRYBB3 CSNK1E CSNK2A1 CSRP1 CSTPP1 CTBS CTH CTNNBIP1 CTR9 CTSC CTSH CTSS CUL4B CXCL11 CXCL2 CYB561 CYP51A1 CYRIA D2HGDH DAB2 DAP DAPK1 DAPK2 DBI DBNDD2 DCAF13 DCBLD2 DCHS2 DCTD DDIT4 DDOST DDX10 DDX21 DDX51 DEF6 DENND5A DESI2 DEUP1 DGCR2 DGKE DGUOK DHCR24 DHCR7 DHDDS DHODH DHPS DHRS11 DHTKD1 DHX32 DHX33 DHX37 DICER1 DIP2B DIPK1B DIRAS1 DIRAS3 DIXDC1 DLAT DLX1 DLX2 DNAAF5 DNAJB11 DNAJB6 DNAJC1 DNAJC10 DNAJC11 DNAJC12 DNAJC21 DNAJC3 DNAL1 DNASE2 DNMT3B DOCK11 DOCK8 DOK4 DPH5 DPY19L1 DPY19L3 DSG2 DST DUSP10 DUSP3 DUSP5 DYNC1H1 E2F5 EBPL ECE1 ECM1 ECPAS ECSIT EDARADD EDC3 EDEM1 EEA1 EFTUD2 EGFL7 EGR1 EHBP1 EHD2 EIF1AX EIF2A EIF2AK4 EIF2B2 EIF2S1 EIF3B EIF4B EIF4G1 EIF4G3 EIF5B ELAPOR2 ELF1 ELOVL5 ELOVL7 ELP3 EML2 EML4 EMP3 ENO3 ENPP3 ENTHD1 ENTPD4 ENTPD6 ENTR1 EPAS1 EPB41L2 EPHX2 EPS15 ERAL1 ERCC2 ERCC5 EREG ERFE ERMP1 ERO1A ERO1B ESYT1 ETS2 ETV1 ETV4 ETV5 ETV6 EVA1B EVL EXOC6 EXOG F2R F2RL3 F8 FABP5 FADS1 FADS3 FAF1 FAM124B FAM135A FAM168B FAM171A1 FAM178B FAM199X FAM216A FAM234A FAM241A FAM3C FAM47E FAM91A1 FAR1 FASN FASTKD4 FAT1 FBXL13 FBXL16 FBXO41 FBXW7 FBXW8 FDXR FEM1A FEM1C FGD6 FGF2 FHL3 FHOD1 FIG4 FKBP14 FKBP4 FKBP5 FKBP7 FLNA FLNB FNBP1 FNDC3A FNDC3B FOXK2 FOXL2 FSCN1 FUT8 FYB1 FZD4 GAB2 GABRE GAD1 GAL GALE GALK2 GALM GALNT1 GALNT11 GALNT2 GALNT5 GANAB GART GATA2 GATAD2B GCH1 GCSH GDPD1 GEMIN4 GEMIN5 GFOD1 GFPT1 GHDC GINS4 GIPC3 GK GLT8D1 GLUL GM2A GMDS GMFG GMIP GMPPA GMPR GNA12 GNA13 GNAI3 GNL3L GOLGB1 GOLM2 GOLPH3L GORASP2 GOT1 GOT2 GPAT4 GPATCH4 GPHN GPR107 GPR137 GPR150 GPR68 GPR85 GPT2 GRAMD1A GRAMD4 GRAP2 GRIK1 GRK3 GRK4 GRK6 GRSF1 GSN GSPT1 GSR GTF3C2 GUF1 GYG2 GYS1 H3-3B HACL1 HACL2 HAPSTR1 HAUS3 HCLS1 HDAC7 HEATR1 HEATR3 HEATR5A HECW2 HELB HEPH HERPUD1 HES1 HES6 HEY1 HGH1 HHEX HIBCH HINT3 HIP1 HJV HK2 HM13 HMBOX1 HMG20B HMGCR HMGCS1 HMGN3 HNMT HOMER1 HOMER3 HPS5 HSD17B12 HSD17B7 HSDL1 HSP90AB1 HSP90B1 HSPA13 HSPA5 HSPA6 HSPB3 HSPBP1 HYCC1 IARS1 IARS2 IBTK ICAM1 ID1 ID3 IDH1 IFITM2 IFNGR1 IFT38 IFT81 IKBIP IKZF4 IL10RA IL16 IL18R1 IL18RAP IL20RB IL23A IL23R IMMP2L IMP4 IMPDH1 INHBC INHBE INPP1 INPP5J INTS10 INTS6 INTS9 IPO4 IPO7 IPO8 IQGAP1 IQSEC2 IRAG2 IRF2BP2 IRGQ ISL2 ITGA5 ITGB1 ITGB5 ITPK1 ITPRID2 JADE2 JPT2 KAZN KCNK5 KCNQ5 KCTD15 KCTD5 KDELR1 KDM1A KDM4A KDM4D KDM5B KDSR KHK KIF21A KIF2A KIF3A KIF5B KIFC3 KLC1 KLF6 KLF9 KLHDC10 KLHL13 KLHL24 KLHL28 KLHL6 KLHL8 KPNA6 KRT12 KRT8 LAMB3 LAPTM4B LAPTM5 LARP1B LAS1L LCP1 LCP2 LDHA LDLR LDLRAD3 LDLRAP1 LEO1 LEPR LEPROTL1 LGALS1 LGALS12 LHFPL2 LHX6 LILRA2 LIMA1 LIMK1 LIN28B LIPT2 LITAF LMAN1 LMAN2L LMBR1 LMBR1L LMNB1 LMO4 LNP1 LONP1 LONRF1 LPCAT4 LRBA LRCH2 LRP12 LRP5 LRRC73 LRRC8B LRRC8C LRRFIP1 LSM12 LTN1 LTV1 LUC7L3 LUZP1 LVRN LY96 LYN LYPLA1 LYSMD2 LYZ LZTFL1 MACF1 MACROD1 MACROH2A1 MAGEA4 MAGED1 MAGI1 MAK16 MANF MAOA MAP1B MAP3K11 MAP3K7 MAP4 MAP4K4 MAP7 MAP7D3 MAPK6 MAPRE2 MARCHF6 MARS1 MARS2 MARVELD3 MATK MAVS MBNL1 MBOAT2 MBOAT7 MBTPS1 MBTPS2 MCAM MCFD2 MCL1 MCMBP MCOLN1 MCRIP2 ME1 MECOM MED15 MEF2C MEIS1 MESP1 METAP1D METTL9 MEX3A MFSD12 MFSD6 MIA3 MIDN MIF MIGA1 MIIP MILR1 MIMS1 MINDY2 MIPEP MKRN2 MLEC MLF2 MLKL MLLT11 MME MMGT1 MOB1A MOGS MON1B MORC3 MPV17L2 MPZL1 MPZL3 MRAP2 MRPL12 MRPL19 MRPL30 MRPL38 MRPS2 MRPS35 MRPS5 MS4A3 MS4A4A MS4A6A MSMO1 MSN MSRB1 MSTO1 MT1X MTCP1 MTDH MTHFD2 MTIF2 MTM1 MTREX MTRR MUC1 MYADM MYB MYC MYDGF MYO16 MYO1D MZT1 NAA15 NACC2 NAMPT NAPG NARS2 NAT10 NAV1 NCK2 NCKAP1 NCKAP1L NCLN NCOA7 NCR3LG1 NDC1 NDFIP1 NDUFA10 NDUFAF2 NDUFAF4 NDUFS2 NEK3 NES NEXN NF1 NFATC1 NFATC3 NFIX NFKB2 NFKBIA NFXL1 NIBAN1 NIBAN2 NINJ1 NIPSNAP3B NLE1 NLN NMD3 NME7 NMNAT1 NMU NNMT NOB1 NOC2L NOC3L NOL9 NOLC1 NOM1 NOP16 NOP2 NOS1AP NOS3 NOTCH1 NPC1 NPM3 NQO2 NR1D2 NR2F2 NR5A2 NRAP NRIP1 NRROS NSMAF NT5DC3 NUB1 NUBPL NUCLEOLIN NUDT16 NUDT21 NUDT5 NUP205 NUPR1 NUTM2A OAF OARD1 OGFOD1 OPA1 OPLAH OR1I1 OR2B11 ORAI3 ORC2 OSBP OSBPL3 OSTF1 OTUD6B P2RX1 P2RX7 P4HA1 P4HB PABPC1L PABPC4 PABPC4L PACC1 PAK2 PALS2 PANK1 PAPSS1 PARG PARN PATZ1 PCGF1 PCK2 PCSK9 PCYT2 PDCD11 PDCD2L PDCD6IP PDE4DIP PDHX PDIA3 PDIA4 PDIA5 PDIK1L PDLIM5 PDP2 PDZD8 PELI1 PER3 PES1 PGD PGK1 PHACTR2 PHETA1 PHEX PHF6 PHGDH PHLDA2 PHLDB3 PHLPP1 PIBF1 PIERCE2 PIGK PIK3CD PIK3CG PIM1 PIM2 PINX1 PIP4K2B PIP4P2 PIP5K1A PIWIL4 PKM PKP2 PLAU PLCL1 PLD1 PLD6 PLEKHA8 PLEKHB2 PLEKHF1 PLEKHH1 PLEKHO1 PLK3 PLOD1 PLP2 PLXNA1 PMM2 PMP22 PMPCA PMS2 PNKD PNMA8A PNN PNPT1 POGK POLR1B POLR1C POLR1D POLR1F POLR3D POLR3G POLRMT PPAN PPARD PPARGC1B PPDPFL PPHLN1 PPIB PPIP5K2 PPM1E PPM1H PPM1K PPP1CB PPP1R2 PPP1R26 PPP2R1A PPP2R5C PPP4R2 PRELID2 PREP PREX1 PRG2 PRKCA PRKCB PRKCI PRKCQ PRKRA PRMT5 PROS1 PRPF19 PRR16 PRRC1 PRRC2C PRRG1 PRSS3 PRSS8 PSAT1 PSMD3 PSME4 PTBP3 PTCH2 PTDSS1 PTGER3 PTGES2 PTGFRN PTGR2 PTGR3 PTP4A1 PTP4A2 PTP4A3 PTPDC1 PTPN1 PTPN18 PTPN22 PTPN7 PTPRB PTPRC PTPRR PTPRS PTTG1IP PUS7 PVR PYCARD PYCR1 PYGB PYGL QPRT QSER1 QTRT2 R3HDM1 RAB10 RAB11A RAB11FIP1 RAB27B RAB31 RAB32 RAB3GAP1 RABEPK RAC2 RAD18 RALA RALB RAN RAP1A RAP1B RARS1 RASGRP2 RASGRP4 RASSF5 RAVER2 RBBP5 RBBP9 RBM28 RBM41 RBM47 RBMX RCC1 RCC1L RCHY1 RCN1 RCN2 RCOR1 RCOR2 RCSD1 RDH10 RDH11 REPS1 RERE RETSAT REXO2 REXO4 RFX5 RHBDD2 RHEBL1 RHOBTB1 RHOBTB3 RHOG RHOH RHOQ RIC1 RILPL1 RILPL2 RIOK2 RIOX1 RIOX2 RIPK2 RIT1 RNASE6 RNASET2 RNF130 RNF157 RNF182 RNF185 RNF213 RNF24 RNF44 RNPEP RNPS1 ROCK2 RPL13 RPL39L RPN1 RPUSD4 RRBP1 RRP1B RRP9 RSU1 RTN2 RTN3 RUFY3 RUNX1 RUNX2 RUVBL1 RUVBL2 RYBP S100A11 S100A16 S100P SACK1A SACM1L SACS SAE1 SALL2 SAMD5 SAMSN1 SASH1 SCAMP1 SCAMP3 SCARB1 SCARB2 SCD SCG3 SCN9A SCP2 SDAD1 SDC3 SDF2L1 SEC23A SEC23B SEC24A SEC24D SEH1L SEL1L SEL1L3 SELENOI SELPLG SEMA4B SEPTIN11 SEPTIN6 SERGEF SERP1 SERPINB1 SERPINB9 SERPINH1 SESN2 SETD3 SETD4 SETDB2 SFXN2 SFXN4 SGPL1 SGPP1 SGSH SH2B3 SH2D1B SH3BGR SH3BGRL3 SH3BP2 SH3TC1 SHC1 SHPK SHQ1 SINHCAF SIPA1L1 SIX5 SLC10A4 SLC16A1 SLC19A1 SLC19A2 SLC1A5 SLC20A2 SLC25A32 SLC25A33 SLC25A36 SLC26A2 SLC2A3 SLC30A5 SLC35A2 SLC35B4 SLC35D4 SLC35F2 SLC35F5 SLC35F6 SLC35G2 SLC35G3 SLC35H1 SLC38A1 SLC38A2 SLC39A10 SLC39A11 SLC39A14 SLC39A3 SLC39A9 SLC6A6 SLC71A2 SLC7A1 SLC7A5 SLC7A6 SLC8B1 SLC9A2 SLCO4A1 SMAD6 SMAGP SMARCAD1 SMIM13 SMIM3 SMIM30 SMURF1 SMYD3 SNAPC1 SNTA1 SNX10 SNX17 SNX29 SOCS2 SOCS3 SORT1 SOS1 SOSTDC1 SOX5 SPAG9 SPATC1L SPATS2L SPI1 SPMIP4 SPRED1 SPRED2 SPRY4 SPTBN1 SPTBN2 SPTSSA SQLE SRC SRFBP1 SRP68 SRPRB SRSF1 SS18 SSR1 SSX2 ST3GAL4 ST6GAL1 STAR STARD4 STARD8 STAT3 STAT5A STC2 STING1 STK26 STK36 STK39 STK4 STOM STRIP2 STT3A STT3B STX3 STXBP5 STYX SUFU SUN2 SUPV3L1 SUSD1 SUSD3 SYNCRIP SYNGR1 SYNGR3 SZRD1 TAF4B TAGLN2 TANGO6 TARS2 TBC1D14 TBC1D2B TBC1D4 TBCCD1 TBL1XR1 TBL2 TBX1 TC2N TCAIM TCEA1 TCEA3 TCEANC2 TCERG1 TCN1 TCTN2 TDRD3 TEAD2 TECR TEP1 TES TESMIN TESPA1 TFB2M TFPI TGFB1 TGFBR1 TGFBR3 TGIF1 THAP4 THUMPD1 THUMPD3 TIFA TIMM44 TK2 TKT TLCD2 TLK1 TLK2 TM6SF1 TMBIM6 TMED10 TMED2 TMED4 TMED5 TMED7 TMEM129 TMEM154 TMEM158 TMEM185B TMEM214 TMEM250 TMEM263 TMEM268 TMEM273 TMEM67 TMSB10 TMSB4X TMTC2 TMTC4 TNFAIP2 TNFAIP3 TNFRSF10A TNFRSF10B TNFRSF1A TNFRSF21 TNFRSF8 TNPO1 TNPO3 TNRC18 TOMM40L TOMM70 TOP2B TP53AIP1 TP53BP1 TPD52L1 TPM4 TPMT TPP2 TRAM1 TRANK1 TRAP1 TRAPPC13 TRAPPC6B TRIB1 TRIB3 TRIM25 TRIM6 TRIM67 TRIP6 TRIQK TRPV2 TSC22D2 TSEN15 TSLIG3A TSR1 TTBK2 TTC27 TTC5 TTC7B TUBE1 TUFM TULP4 TWF2 TWSG1 TXNDC12 TXNDC5 TXNRD1 TXNRD2 U2SURP UAP1 UBA1 UBA5 UBA6 UBE2D1 UBE2G2 UBE2K UBE2L3 UBE2R2 UBQLN4 UBR2 UFM1 UGDH ULBP2 UNC13D URI1 USO1 USP16 USP25 UTP14A UTP15 UTRN UVSSA VAMP4 VANGL2 VAPA VASP VAT1 VAV1 VCL VCP VDAC1 VDR VEGFA VEPH1 VGLL4 VIM VMA21 VMA22 VPS35 VPS36 VPS37B VPS51 VSIG10L VSIG4 VWA8 WARS1 WDR19 WDR3 WDR35 WDR36 WDR43 WDR45 WDR75 WDR82 WIPF1 WSCD2 WT1 XPNPEP3 XPO4 XPO5 XPR1 XXYLT1 YARS1 YBX3 YIF1B YIPF2 YIPF5 YWHAZ ZBED4 ZBTB11 ZC3H12C ZCCHC14 ZCCHC7 ZDHHC9 ZFC3H1 ZFHX4 ZFP64 ZHX1 ZMAT3 ZNF175 ZNF217 ZNF275 ZNF277 ZNF280C ZNF282 ZNF300 ZNF467 ZNF514 ZNF564 ZNF580 ZNF585B ZNF589 ZNF644 ZNF654 ZNF697 ZNF706 ZNF74 ZNF771 ZNF783 ZNF792 ZNHIT6 ZSWIM1

Column: 41419_2021_4209_MOESM3_ESM.xlsx-Diff_Data_S3Ivs_VI_UP-Annotation
Caption: Microarray analysis was performed using Phalanx Human OneArray® service (data available in supplemental table **2**)  Supplemental table 2
Genes (30): BMP2 CIB4 CSF2RB FGF11 FKBP5 FMO1 GDAP1L1 GINS4 GMNC GNL3L HSD3B2 INHBC KLK12 LACTBL1 LRRC41 LURAP1L MARVELD3 MPL NRROS OMP PDE6B RIT1 RNLS SMS TM4SF4 TPMT WHR1 ZBTB8A ZMYM2 ZNF717

Column: 41419_2021_4209_MOESM3_ESM.xlsx-Diff_Data_S3Ivs_VI_UP-Unnamed_11
Caption: Microarray analysis was performed using Phalanx Human OneArray® service (data available in supplemental table **2**)  Supplemental table 2
Genes (33): BMP2 CIB4 COL28A1 CSF2RB ETV2 FGF11 FKBP5 FMO1 GDAP1L1 GINS4 GMNC GNL3L HSD3B2 INHBC KLK12 LACTBL1 LRRC41 LURAP1L MARVELD3 MPL NRROS OMP PDE6B PDGFRA RIT1 RNLS SMS STARD5 TM4SF4 TPMT ZBTB8A ZMYM2 ZNF717

Column: 41419_2021_4209_MOESM3_ESM.xlsx-Diff_Data_S3Ivs_VI_Down-Annotation
Caption: Microarray analysis was performed using Phalanx Human OneArray® service (data available in supplemental table **2**)  Supplemental table 2
Genes (21): ADAMTS16 CD109 CELA3B CNTLN DNM1 FRG2B GGTLC1 KRTAP21-3 LIG3 MASP1 MYOT NLRP11 NPPB OR3A2 PLA2G4F POU2AF3 PTCH1 SLC22A31 SPPL2B TMTC1 TTC9

Column: 41419_2021_4209_MOESM3_ESM.xlsx-Diff_Data_S3Ivs_VI_Down-Unnamed_11
Caption: Microarray analysis was performed using Phalanx Human OneArray® service (data available in supplemental table **2**)  Supplemental table 2
Genes (23): ADAMTS16 CD109 CELA3B CNTLN DNM1 FRG2B GGT1 KRTAP21-3 LIG3 MASP1 MYOT NLRP11 NPPB OR3A2 PLA2G4F POU2AF3 PTCH1 SEPTIN4 SLC22A31 SPPL2B TMTC1 TTC9 ZNF724
